Gene lists read by software from the paper's tables and supplementary files (Rummagene). Names were converted to human gene symbols, whatever the organism studied; row order is not kept.

Genes (30): MET, KDR, SRC, PARP1, APP, AR, CDK1, CCNB1, HMGCR, MMP2, CYP19A1, EGFR, TOP2A, ABCG2, PTGS2, MAPK1, ESR1, ABL1, GSK3B, IGF1R, PRKCA, CDK2, KIT, PDGFRB, TERT, ESR2, PGR, ABCB1, NR3C1, JAK2
Column: ABB2025-6687606.nxml-Table_4-Gene

Genes (19): NR3C1, PDGFRB, EGFR, CDK1, AR, PARP1, SRC, JAK2, CDK2, ESR1, ABL1, ABCG2, ESR2, TERT, CCNB1, CYP19A1, KDR, IGF1R, PGR
Column: ABB2025-6687606.nxml-Table_5-Node

Paper: PMC12086034
